Paper: PMC11933339 (part 2 of 3)
Source: Rummagene, which extracts columns of genes from supplementary tables. Genes are given as human symbols even where the study used another organism, and not in the table's order.

Column: 42003_2025_7846_MOESM3_ESM.xlsx-Table_S17-Unnamed_12
Genes (2019): AADAT, AAGAB, AANAT, AARS1, AARS2, AASDH, ABCA13, ABCA6, ABCB10, ABCB6, ABCC10, ABCF2, ABCG2, ABHD11, ABHD2, ABHD3, ABHD5, ABR, ABRACL, ABRAXAS1, ABRAXAS2, ABTB2, ACAD11, ACAD8, ACADM, ACADSB, ACAN, ACBD6, ACHE, ACOT7, ACOT8, ACOX1, ACRBP, ACSL6, ACSM4, ACSS2, ACSS3, ACTL8, ACTN1, ACTR1B, ACTRT3, ADA, ADAM11, ADAM17, ADAMDEC1, ADAMTS10, ADAT1, ADCK1, ADD1, ADGB, ADGRA3, ADGRF1, ADGRF3, ADGRG5, ADI1, ADRB1, AEBP1, AFAP1, AGL, AGMAT, AGPAT4, AGPAT5, AGPS, AGR2, AHCYL2, AIG1, AIMP2, AKAP10, AKR1A1, AKR1E2, ALAD, ALAS1, ALDH16A1, ALDH2, ALDH3A2, ALDH5A1, ALDH9A1, ALDOA, ALG14, ALKBH2, ALKBH3, ALKBH4, ALKBH6, ALPK2, ALPK3, ALPL, ALS2, AMDHD1, AMFR, AMIGO2, AMOTL1, ANAPC4, ANK1, ANKH, ANKRD31, ANKRD42, ANKRD46, ANKZF1, ANXA4, ANXA5, AOC3, AOX1, AP1AR, AP1M1, AP3M2, APBB1, APBB1IP, APC2, APCDD1, APEX1, APIP, APLF, APLP1, APMAP, APOBEC3H, APOL3, APOM, ARFGAP1, ARFGAP2, ARFGEF2, ARFIP1, ARHGAP1, ARHGAP25, ARHGAP32, ARHGEF12, ARHGEF19, ARHGEF39, ARHGEF40, ARL11, ARL4D, ARL6IP1, ARL6IP4, ARMC1, ARMC12, ARMC7, ARMH2, ARMH3, ARMH4, ARPC4, ARRDC5, ARSA, ARSB, ASAP1, ASAP2, ASB8, ASCC1, ASCC2, ASIP, ASNS, ASPHD2, ASZ1, ATF6B, ATG2B, ATG3, ATG4C, ATIC, ATP10D, ATP13A2, ATP2C1, ATP5F1A, ATP6V0A2, ATP6V1A, ATP6V1B2, ATP6V1E2, ATP8B1, ATXN7, ATXN7L3B, AUH, AUTS2, AVEN, AVPI1, AZGP1, AZI2, BAG2, BAIAP2, BAIAP2L1, BBLN, BBOF1, BBS2, BCAR3, BCAS2, BCCIP, BCL10, BCL2L2, BCO2, BDH2, BEGAIN, BEND6, BFAR, BICDL1, BID, BIN2, BIRC2, BLOC1S5, BOC, BOLA3, BPGM, BPI, BPIFB4, BPNT2, BRAP, BRD9, BRIX1, BRME1, BSCL2, BTBD2, BTBD3, BTRC, BUD23, C1GALT1, CAB39L, CABYR, CACNA1B, CACNB3, CACNG4, CACTIN, CADM1, CADM4, CALHM2, CAMK1, CAND2, CAPN14, CAPN5, CAPN7, CARMIL1, CASP6, CASP7, CASP9, CASR, CBARP, CBLIF, CBY1, CC2D1B, CCDC107, CCDC112, CCDC137, CCDC14, CCDC15, CCDC170, CCDC184, CCDC194, CCDC38, CCDC57, CCDC8, CCDC90B, CCDC91, CCDC92, CCM2, CCNG2, CCNY, CCP110, CCRL2, CCS, CCSAP, CCT5, CCZ1, CD1A, CD1D, CD1E, CD200, CD248, CD276, CD300E, CD300LG, CD38, CD46, CD86, CD9, CDC42SE2, CDCA5, CDCA7L, CDH10, CDHR1, CDIN1, CDK5RAP1, CDK7, CDKL4, CDO1, CDPF1, CEBPE, CELA1, CENPB, CENPL, CENPQ, CENPV, CEP162, CEP20, CEP70, CEP72, CEP83, CEP85, CEP89, CERS6, CETN3, CFAP161, CFAP184, CFAP298, CFAP418, CFAP91, CFAP99, CFDP1, CFI, CGAS, CHCHD5, CHD1L, CHGA, CHKA, CHML, CHMP6, CHPT1, CHRAC1, CHRDL2, CHRNA3, CHRNB3, CIAO1, CIITA, CILK1, CINP, CIZ1, CLCA4, CLCN1, CLDN15, CLEC2B, CLEC4A, CLHC1, CLIC1, CLIP1, CLN6, CNOT11, CNPY1, CNPY4, COA8, COG4, COL11A2, COL14A1, COL15A1, COL20A1, COL4A2, COL6A3, COMMD6, COMTD1, COPS3, COPS7B, COPS9, COQ10B, COQ4, COQ6, COQ7, COQ8A, CORO1C, CORO2A, COX19, COX7A2, COX7C, CP, CPA4, CPA5, CPEB3, CPLANE1, CPM, CPNE3, CPNE9, CPOX, CPSF4, CPT2, CPXM2, CRAT, CRBN, CREB5, CREG1, CRIM1, CRIPT, CRYAB, CRYBG2, CRYL1, CSGALNACT1, CSNK1G1, CSPP1, CSRP2, CST7, CSTB, CTNNAL1, CTNND1, CTPS1, CTSA, CTSC, CTSO, CTSS, CWF19L2, CXCL8, CXCR4, CYB5D2, CYB5R2, CYFIP2, CYP27A1, CYP2J2, CYP2R1, DAP3, DAPK1, DARS1, DAXX, DBI, DBNDD2, DBT, DCAF11, DCAF5, DCAF6, DCK, DCLRE1A, DCTN4, DCUN1D4, DDAH2, DDOST, DDR1, DDX19B, DDX27, DECR1, DEGS1, DEGS2, DENND10, DENND1C, DENND2A, DENND2B, DENR, DERA, DGKD, DHCR24, DHRS1, DHRS4, DHX29, DHX32, DHX35, DHX37, DHX9, DIAPH1, DIS3L, DISC1, DLAT, DLG5, DLGAP3, DMAC1, DMRTA1, DNAAF9, DNAH17, DNAH9, DNAJB13, DNAJC12, DNAJC13, DNAJC17, DNAJC21, DNAJC27, DNAJC28, DNAJC3, DND1, DNM1, DNPEP, DOK6, DOP1B, DPEP3, DPH3, DPH6, DPM1, DPP4, DPYSL3, DRC10, DRC9, DSCC1, DTD2, DTNBP1, DUS2, DUS4L, DUSP11, DUSP12, DUSP19, DUSP28, DUSP5, DVL3, DYM, DYNC2I1, DYNC2LI1, DZIP1, E2F2, EAF2, EAPP, EBF3, EBF4, EBNA1BP2, EBPL, ECHDC1, ECHDC3, ECI1, ECM1, EEA1, EEF2KMT, EFEMP1, EGFL8, EHBP1, EHHADH, EI24, EIF2AK1, EIF2B1, EIF2B2, EIF2D, EIF3M, EIF4E2, EIF4EBP1, EIF4ENIF1, ELK4, ELL3, ELP1, ELP2, EMC1, EMILIN1, EMP2, ENAM, ENOPH1, ENOSF1, ENPP4, ENPP5, ENTPD4, ENTPD6, ENTPD8, EPN2, EPS15L1, ERAP1, ERAP2, ERCC3, ERCC4, ERCC5, ERCC6, EREG, ERGIC3, ERH, ERICH1, ESR1, ETFB, ETFBKMT, EVPL, EXO5, EXOC3, EXOC3L4, EXOSC10, EXT2, EXTL1, EXTL2, EXTL3, EYA3, FAABTP, FABP2, FABP3, FADS1, FADS6, FAHD2A, FAM107A, FAM111B, FAM114A1, FAM114A2, FAM149B1, FAM161B, FAM163A, FAM167A, FAM168B, FAM170B, FAM171A1, FAM174A, FAM184A, FAM184B, FAM185A, FAM229B, FAM32A, FAM3C, FAM43A, FAM76A, FAN1, FANCC, FANCM, FASN, FASTKD1, FASTKD2, FAT1, FAT2, FBF1, FBH1, FBLIM1, FBN1, FBXL19, FBXL8, FBXO15, FBXO24, FBXO4, FBXO9, FBXW8, FCER1A, FCSK, FDPS, FECH, FER, FER1L5, FGD5, FGD6, FGL1, FHAD1, FHIP1A, FHIP2A, FHOD1, FIG4, FIS1, FKBP14, FKBP15, FKRP, FKTN, FLACC1, FLVCR2, FLYWCH1, FMNL2, FMO5, FNBP1, FOXJ3, FRMD4A, FRMD8, FRZB, FSD1L, FTO, FUCA1, FXYD5, FXYD6, FYRD1, FZD4, GABBR1, GALNT1, GALNT10, GALNT11, GALNT3, GALNTL5, GANAB, GARIN2, GARIN5A, GARRE1, GART, GATAD1, GATD3, GBA1, GBP5, GBP6, GCGR, GCK, GCLC, GCNT4, GCSAM, GEN1, GET1, GGA2, GGPS1, GGT5, GHSR, GIGYF2, GIMAP4, GIMAP5, GIMAP7, GIMAP8, GINS3, GJB6, GLB1, GLB1L2, GLDC, GLG1, GLIPR2, GLO1, GLOD4, GLP1R, GLRX5, GLS, GLYCTK, GMPS, GNA14, GNB5, GNE, GNG10, GNPDA1, GOLM2, GOLPH3L, GOSR2, GOT1L1, GPANK1, GPATCH4, GPD1L, GPHN, GPLD1, GPN1, GPNMB, GPR141, GPR160, GPR179, GPRC5B, GPSM2, GPT2, GPX7, GRAMD1B, GRAMD2B, GRB10, GRIN3A, GRIP2, GRK4, GRTP1, GRWD1, GSDMA, GSDMB, GSTA4, GSTK1, GSTM3, GSTO1, GSTO2, GSTP1, GSTT1, GTF2A1, GTF2E2, GTF2F2, GTF3C1, GTF3C3, GTPBP10, GTPBP2, GTPBP4, GUCY1B1, GUCY2C, GUF1, GZF1, GZMM, H2BC4, H2BC5, HAAO, HACD1, HACD4, HACE1, HACL1, HADHA, HADHB, HARS2, HAS3, HAVCR2, HDC, HDDC2, HDGFL3, HDHD2, HDHD3, HEATR9, HEBP1, HEBP2, HECTD4, HELB, HELQ, HEMK2, HEXB, HIBCH, HID1, HLF, HLTF, HMGCR, HMGCS2, HMOX2, HOMER2, HOOK1, HPF1, HPS4, HPSE, HRH2, HS3ST1, HSD11B1L, HSD17B13, HSD17B3, HSD17B4, HSF2BP, HSF4, HSPA1A, HSPB6, HSPBAP1, HSPG2, HTR1B, HTRA4, HUS1, IAH1, IARS2, ICA1, ICE1, IDE, IDNK, IFI27, IFI27L2, IFI30, IFNAR1, IFNLR1, IFT38, IFT52, IFT54, IFT81, IFT88, IGFLR1, IGFN1, IKBIP, IL10, IL12RB1, IL12RB2, IL18BP, IL18R1, IL1A, IL1R1, IL1R2, IL1RAP, IL21, IL32, ILDR2, ILK, IMMP1L, INIP, INKA2, INSYN1, INTS14, INTS2, INTS7, IPO5, IPO7, IQANK1, IQCC, IQCK, IQSEC3, IRAK4, ISCA2, ITGA3, ITGAD, ITGAX, ITGB1BP1, ITGB2, ITGB4, ITGB5, ITPK1, IZUMO2, JAKMIP1, JAM2, JAM3, KANSL1L, KAT14, KAT2B, KATNBL1, KBTBD8, KCNA6, KCNH2, KCNH3, KCNIP2, KCNJ1, KCNK17, KCNMB3, KCNN1, KCNN3, KCNS1, KCP, KCTD18, KCTD19, KDM1A, KDM8, KDR, KGD4, KIAA1191, KIF13A, KIF17, KIF23, KIF24, KIF27, KIF7, KIFC3, KIR3DL2, KIR3DS1, KIRREL3, KLF1, KLF13, KLHL2, KLHL21, KLHL27, KLHL33, KLHL35, KLHL36, KLHL42, KLRF1, KLRF2, KLRG1, KLRK1, KMO, KMT5B, KNTC1, KPNA5, KPNA7, KRABD3, KREMEN1, KRI1, KRT23, KXD1, L3HYPDH, LAIR1, LAMC1, LANCL1, LATS2, LCTL, LDAF1, LDLRAD3, LEMD2, LEO1, LEPROTL1, LGALS12, LGALS9, LGALSL, LHFPL4, LHFPL5, LIMS2, LINS1, LMAN2L, LMBR1L, LMF2, LMO4, LMTK3, LNP1, LNX2, LONRF1, LOX, LOXL4, LPAR3, LPIN3, LPL, LRAT, LRATD1, LRFN3, LRIG1, LRP11, LRP4, LRRC1, LRRC20, LRRC42, LRRC51, LRRC61, LRRC74B, LRRC8B, LRRFIP1, LRRN4CL, LSG1, LSM5, LTA4H, LTBP3, LTBP4, LTO1, LUC7L3, LY6D, LY6G6F, LY86, LY9, LYAR, LYPD8, LYPLA1, LYRM7, LYST, LYZ, LZTR1, MAD1L1, MAEA, MALSU1, MANBA, MANEA, MAP3K8, MAP4K3, MAP4K5, MAP6D1, MAPK15, MAPKAPK5, MAPRE2, MAPRE3, MARK2, MARVELD2, MAST4, MATN3, MBOAT1, MCAM, MCM3AP, MCMDC2, MCTP1, MCU, MCUB, MCUR1, MDM2, MDP1, ME3, MECR, MED20, MED23, MED27, MED28, MED6, MED7, MEGF9, MET, METRN, METTL13, METTL14, METTL21A, METTL22, METTL27, METTL6, MFF, MFSD11, MFSD2B, MFSD6, MGAM, MGARP, MGAT4A, MICAL1, MICU2, MIDEAS, MIGA1, MLC1, MLH1, MLKL, MLYCD, MMAA, MMADHC, MMP15, MMP3, MMUT, MNMIP1, MOB3A, MOB3C, MOCOS, MOG, MON2, MORN3, MORN4, MOSPD3, MOV10L1, MPHOSPH8, MPND, MPP2, MPP7, MPPE1, MPST, MRAS, MRE11, MREG, MRI1, MRM1, MRM2, MRNIP, MROH8, MRPL17, MRPL21, MRPL22, MRPL32, MRPL46, MRPL47, MRPL49, MRPL51, MRPL55, MRPL57, MRPS11, MRPS15, MRPS25, MRPS27, MRPS35, MRPS6, MRPS9, MRS2, MRTFB, MS4A8, MSMB, MT1A, MTA3, MTARC1, MTARC2, MTBP, MTHFD2L, MTMR3, MTPAP, MTRES1, MTRR, MTUS1, MUS81, MVK, MX1, MYBPH, MYCBPAP, MYCL, MYG1, MYH14, MYH3, MYL12A, MYL12B, MYLK4, MYO19, MYO1A, MYO1D, MYO5A, N4BP2L2, N4BP3, NAAA, NAALAD2, NAIF1, NANP, NAPEPLD, NAT10, NCAPD2, NCBP2, NCF2, NDST1, NDST2, NDUFA10, NDUFA2, NDUFAB1, NDUFAF1, NDUFV2, NEDD1, NEIL2, NEK1, NEK11, NEMP2, NEU1, NEU3, NEUROD4, NFATC3, NFU1, NFX1, NHLRC3, NHSL3, NIBAN3, NIPA2, NIPAL1, NIPAL2, NIPSNAP2, NIPSNAP3A, NKAPL, NKD2, NLE1, NLRP1, NME2, NMNAT1, NMRAL1, NMT2, NMUR1, NOL12, NOL3, NOL6, NOL7, NOP9, NOPCHAP1, NOS3, NPC1, NPHP1, NPTN, NRAP, NRGN, NRN1, NRP1, NSA2, NSMCE4A, NSMF, NSUN3, NT5DC2, NT5DC3, NUBPL, NUCLEOLIN, NUDCD1, NUDT16, NUDT19, NUDT4, NUGGC, NUMBL, NUP107, NUP155, NUP42, NXN, OAT, OBI1, OCEL1, OCIAD2, ODAD4, OGFOD1, OGFRL1, OGG1, OLIG2, OMA1, OOSP2, OR11A1, OR2H1, OR2W1, ORC3, ORC6, OSBPL11, OSBPL3, OSBPL6, OSER1, OSGIN2, OSTF1, OTOA, OTOP1, OTUD3, OTUD7B, OTULINL, OXA1L, OXSM, P2RX5, P2RX7, P2RY1, P4HB, PACS2, PACSIN2, PADI2, PAK2, PAK6, PALB2, PALM2AKAP2, PALS1, PANK2, PAPLN, PAPSS1, PAQR4, PARD6B, PARG, PARN, PARP1, PARP4, PARVB, PBX4, PBXIP1, PCBD1, PCBD2, PCDH8, PCDHA13, PCDHGA2, PCED1B, PCK2, PCNP, PCNX1, PDAP1, PDC, PDCD6IP, PDE2A, PDE5A, PDHB, PDHX, PDLIM7, PDPR, PDSS2, PDZRN3, PEA15, PELI2, PEMT, PEPD, PEX3, PEX5, PEX6, PFAS, PFDN4, PFKFB2, PFKP, PGA5, PGBD1, PGBD2, PGGT1B, PHACTR1, PHETA2, PHGDH, PHKG1, PHLDA1, PHYH, PHYKPL, PICK1, PIGK, PIGL, PIGM, PIGR, PIGS, PIGV, PIH1D1, PIK3R2, PIK3R3, PINK1, PITRM1, PIWIL2, PKIB, PKMYT1, PKN2, PKP2, PKP4, PLA2G12A, PLAU, PLCB4, PLCD1, PLCXD2, PLEKHA5, PLEKHB2, PLEKHG2, PLEKHJ1, PLEKHM2, PLPP2, PLPP3, PLPPR5, PLSCR2, PLXND1, PM20D1, PM20D2, PMAIP1, PMEPA1, PMPCB, PNLDC1, PNMA8A, PNPLA1, PNPLA7, PODNL1, PODXL, POGK, POLD3, POLDIP2, POLN, POLR1F, POLR1H, POLR2K, POLR3A, POLR3C, POMGNT1, PPA2, PPFIA1, PPFIA4, PPFIBP1, PPIF, PPP1R11, PPP1R15A, PPP1R15B, PPP1R1B, PPP1R3E, PPP2R3A, PPP2R5C, PPP4R3B, PPT2, PRDM10, PRDX2, PRDX3, PRELID2, PRIMPOL, PRKCD, PRKCI, PRKCZ, PRKDC, PRMT7, PRMT9, PROC, PROKR1, PROSER1, PROSER2, PROSER3, PRR7, PRSS22, PSMB5, PSMC1, PSMD5, PSMD6, PSME4, PSMG1, PSMG4, PSTPIP2, PTER, PTGDR2, PTGES2, PTGIR, PTGR1, PTP4A2, PTP4A3, PTPDC1, PTPN21, PTPRR, PUS1, PWP1, PWP2, PYCARD, PYGO1, PYROXD1, QPCT, QTRT1, RAB12, RAB14, RAB17, RAB21, RAB23, RAB27B, RAB2A, RAB39A, RAB3GAP1, RAB4A, RAB6B, RABEPK, RABGAP1L, RACGAP1, RAD1, RAD51D, RAD9A, RAET1G, RALBP1, RALGPS2, RAP2A, RAP2B, RAPGEF2, RARB, RARS1, RASAL2, RASD2, RASSF2, RB1, RBIS, RBM19, RBM20, RBM23, RBM25, RBM4B, RCAN1, RCBTB2, RCCD1, RCHY1, RCL1, RCN1, RDH13, RDH14, RDH8, REC114, RELT, REPIN1, RESF1, RFC2, RFT1, RFTN2, RGL2, RGS10, RGS2, RGS20, RHCG, RHOBTB2, RHOT1, RIC3, RINL, RIOK1, RIPK1, RIT1, RLBP1, RMC1, RMDN1, RMND5B, RNASE13, RNASE4, RNASEH1, RNASEL, RNF121, RNF135, RNF14, RNF141, RNF144B, RNF146, RNF170, RNF207, RNF214, RNF39, RNF8, RO60, RPA1, RPF1, RPF2, RPH3A, RPH3AL, RPL12, RPP14, RPS23, RPS6KA5, RPS6KB1, RPS6KL1, RPS9, RPUSD4, RRP12, RRP1B, RRP8, RSBN1L, RSPH10B, RSPH9, RSPO1, RTCA, RUNDC1, RUNDC3B, RUNX1T1, RUSC1, S1PR3, SACK1H, SACS, SAFB2, SAMHD1, SAP130, SAPCD1, SARDH, SARM1, SARS2, SAT2, SAXO6, SBF2, SBNO1, SCARB2, SCN11A, SCN3A, SCN4A, SCPEP1, SCRN3, SCYL3, SDCCAG8, SDF2, SDHAF3, SDHAF4, SDHC, SEC14L1, SEC14L2, SEC14L4, SEC16B, SEC22A, SEC61A2, SELENOM, SELENOP, SELENOT, SELP, SEMA5B, SEPTIN10, SEPTIN9, SERPINB6, SERPINB9, SESN2, SETD4, SETD6, SETX, SEZ6, SF3B6, SFMBT2, SFT2D1, SFXN1, SFXN4, SGCA, SGO2, SH2D7, SH3BGRL3, SH3PXD2A, SHANK3, SHB, SHF, SHISA8, SHISAL2A, SIAE, SIGLEC5, SIK3, SIRAL2, SIRPB1, SIRT2, SIRT5, SLC13A3, SLC14A1, SLC15A4, SLC16A3, SLC16A9, SLC17A7, SLC19A2, SLC1A4, SLC1A5, SLC20A1, SLC20A2, SLC22A15, SLC22A5, SLC24A3, SLC25A11, SLC25A17, SLC25A27, SLC25A29, SLC25A30, SLC25A44, SLC25A46, SLC27A1, SLC27A4, SLC29A2, SLC29A4, SLC2A10, SLC31A1, SLC35A5, SLC36A1, SLC36A4, SLC37A1, SLC38A11, SLC39A11, SLC39A14, SLC39A6, SLC43A3, SLC46A1, SLC49A3, SLC4A8, SLC5A11, SLC66A3, SLC6A15, SLC6A16, SLC7A6, SLC7A6OS, SLC9A5, SLF2, SLIRP, SLX4IP, SLX9, SMAD6, SMARCA4, SMARCAL1, SMARCD2, SMCO4, SMG8, SMIM11, SMIM15, SMIM17, SMIM19, SMPD2, SMPD3, SMPDL3B, SNAPC5, SNPH, SNTA1, SNTB1, SNX1, SNX10, SNX16, SNX5, SNX8, SNX9, SOBP, SOCS4, SOD3, SORBS1, SORT1, SP140L, SP2, SP4, SPA17, SPACA7, SPART, SPATA20, SPATA21, SPATA6, SPATS2, SPINDOC, SPIRE1, SPMIP6, SPTAN1, SPTLC2, SPTSSA, SQOR, SRBD1, SRR, SS18L2, SSR1, ST3GAL1, ST3GAL4, ST6GAL1, STAC2, STAP1, STARD6, STARD9, STK3, STON1, STON2, STRADA, STRADB, STX11, STX1A, STX6, STYX, SUCLG2, SUPV3L1, SVIL, SVIP, SYCP3, SYDE1, SYNDIG1L, SYNJ1, SYNJ2, SYT3, SYT4, SYT5, SYT7, TAB1, TADA1, TADA3, TAF1B, TAF1C, TAF4, TAF6L, TANC1, TANGO6, TAP2, TARBP2, TARP, TARS3, TASOR, TATDN3, TBC1D1, TBC1D15, TBC1D31, TBC1D5, TBCB, TBCCD1, TBCE, TBCEL, TBP, TCP11L2, TDRD9, TEAD3, TELO2, TENT4A, TEPSIN, TERT, TEX12, TEX14, TEX2, TEX264, TFAP2C, TFB1M, TFCP2, TFDP2, TFEB, TFF2, TGFB2, THAP12, THAP4, THAP9, THOC7, THRB, THUMPD2, TIFA, TIGD2, TIMM44, TIPE3, TJAP1, TJP1, TJP2, TKTL2, TLDC2, TLE2, TLE4, TLE5, TLE6, TLK1, TLR10, TLR4, TLR6, TLX2, TM7SF2, TMCO4, TMEM109, TMEM119, TMEM121, TMEM126B, TMEM128, TMEM132B, TMEM151A, TMEM161A, TMEM161B, TMEM169, TMEM176A, TMEM176B, TMEM177, TMEM179, TMEM205, TMEM216, TMEM225B, TMEM232, TMEM235, TMEM237, TMEM243, TMEM248, TMEM267, TMEM273, TMEM35B, TMEM42, TMEM51, TMEM63A, TMEM64, TMEM67, TMEM69, TMEM70, TMEM71, TMEM86A, TMEM87B, TMEM9, TMEM94, TMEM97, TMOD3, TMPRSS3, TMPRSS9, TMT1A, TMX1, TNFAIP2, TNFRSF4, TNR, TOMM7, TOP2B, TOR1B, TP53I13, TP53I3, TP53RK, TPP2, TPPP, TPRN, TPST2, TRAK1, TRAP1, TRAPPC10, TRAPPC13, TRAPPC6B, TRAPPC9, TREM1, TREM2, TREML2, TRIM10, TRIM15, TRIM16, TRIM2, TRIM36, TRIM38, TRIM41, TRIM45, TRIM5, TRIM52, TRIM59, TRIM6, TRIM66, TRIM7, TRIO, TRIOBP, TRIQK, TRIT1, TRMT10B, TRMT5, TRPC1, TSC22D4, TSEN54, TSLIG3C, TSNARE1, TSPAN1, TSPAN32, TSPAN4, TTC13, TTC22, TTC23L, TTC28, TTC7B, TTF2, TTL, TTLL5, TTLL9, TTYH1, TTYH2, TTYH3, TUB, TUBA1C, TUBE1, TUBGCP3, TUFT1, TULP3, TULP4, TUT1, TXLNA, TXNDC16, TXNDC9, TXNRD1, UAP1, UBA5, UBAC2, UBAP2, UBC, UBD, UBE2Q2, UBE3B, UBE3C, UBR2, UBXN8, UCHL3, UCMA, UFL1, UFM1, UGGT2, UGT8, UHRF1, UNC119, UNC50, UNC5A, UNC93A, UNG, UNKL, UPF1, UQCRC2, UROS, USE1, USO1, USP33, USP40, USP42, USP48, USP5, USP54, USP6NL, USPL1, UST, VAC14, VAMP5, VAMP8, VAPB, VARS2, VASH1, VCL, VDAC1, VEGFC, VMAC, VOPP1, VPS16, VPS18, VPS26A, VPS26B, VPS37B, VPS37D, VPS51, VPS52, VRK1, VRK3, VSIG2, VSTM2L, VSX1, VTI1B, VWA3B, VWA5A, VWA7, VWCE, VXN, WARS2, WBP1L, WDFY1, WDFY2, WDR17, WDR18, WDR31, WDR73, WDR76, WDR83OS, WEE1, WFS1, WNT5A, WRN, WRNIP1, WSCD1, XRCC1, XRCC2, XRCC5, XRCC6, XRRA1, XXYLT1, XYLB, YBEY, YPEL5, ZAN, ZBTB24, ZBTB48, ZBTB8B, ZC3H8, ZCCHC17, ZCCHC4, ZDHHC4, ZFAND1, ZFAND5, ZFP57, ZFYVE16, ZKSCAN2, ZNF106, ZNF177, ZNF184, ZNF202, ZNF205, ZNF23, ZNF268, ZNF277, ZNF287, ZNF3, ZNF317, ZNF322, ZNF326, ZNF329, ZNF34, ZNF365, ZNF382, ZNF410, ZNF45, ZNF470, ZNF496, ZNF550, ZNF613, ZNF621, ZNF639, ZNF644, ZNF677, ZNF684, ZNF70, ZNF774, ZNF775, ZNF786, ZNF8, ZNF93, ZNG1A, ZNHIT1, ZNHIT3, ZRANB3, ZSCAN12, ZSCAN26, ZSCAN31, ZSWIM9, ZUP1, ZWILCH, ZWINT
